Paper: PMC13561922
Gene lists read by software from the paper's tables and supplementary files (Rummagene). Names were converted to human gene symbols, whatever the organism studied; row order is not kept.

Column: Supplementaryfile1.docx-4-DMET
Genes (5): ABCG2, CYP3A5, CYP3A4, SLCO1B1, SLCO1B3
